Paper: PMC5712454
Source: Rummagene, which extracts columns of genes from supplementary tables. Genes are given as human symbols even where the study used another organism, and not in the table's order.

Column: v1.xml-Table_1-Gene_ID
Genes (18): ABCA1 ABCB9 ABCC1 ABCC4 ABCG2 ACSL4 ATP7A CYP2A6 CYP2C9 G6PD HMGCR NAT1 RXRA SLC19A2 SLC2A3 SLC67A1 SLC7A11 TYMS
